Paper: PMC5485737
Source: Rummagene, which extracts columns of genes from supplementary tables. Genes are given as human symbols even where the study used another organism, and not in the table's order.

Column: 12865_2017_Article_218.nxml--Chain_type_transcript_or_protein
Caption: in the IMGT® databases and tools at the level of receptor, chain and domain [**1**]  V-DOMAIN types analyzed by IMGT/V-QUESTIGHIGKIGLIGITRATR-BetaTR-GammaTR-Delta
Genes (5): IGK, IGL, VPREB1, TRA, IGH
